Paper: PMC4121343
Gene lists read by software from the paper's tables and supplementary files (Rummagene). Names were converted to human gene symbols, whatever the organism studied; row order is not kept.

Column: ijmm-34-03-0749.pdf-1-Unnamed_0
Genes (5): MMP2, PTGS2, VEGFA, HGF, GAPDH
